Paper: PMC12523152
Source: Rummagene, which extracts columns of genes from supplementary tables. Genes are given as human symbols even where the study used another organism, and not in the table's order.

Column: 12967_2025_6965_MOESM3_ESM.xlsx-Sheet6-Unnamed_1
Genes (357): ABCF1, ADORA2A, AIF1, AKT1, ALOX15B, ARG1, AXL, B3GAT1, BATF, BCL2, BCL2L11, BCL6, BRCA1, BRCA2, BST2, BTLA, BUB1, C1QA, C1QB, CA4, CBLB, CCL17, CCL18, CCL2, CCL20, CCL21, CCL22, CCL3, CCL4, CCL5, CCNB2, CCR1, CCR2, CCR4, CCR5, CCR6, CCR7, CD14, CD160, CD163, CD19, CD1C, CD1D, CD2, CD209, CD22, CD226, CD244, CD247, CD27, CD274, CD276, CD28, CD33, CD37, CD38, CD3D, CD3E, CD3G, CD4, CD40, CD40LG, CD44, CD47, CD48, CD52, CD53, CD6, CD63, CD68, CD69, CD70, CD74, CD79A, CD79B, CD80, CD83, CD86, CD8A, CD8B, CDK1, CDKN2A, CDKN3, CEACAM1, CEACAM8, CIITA, CIMAP2, CLEC4C, CMKLR1, CORO1A, CRTAM, CSF1R, CSF2RB, CTLA4, CTSS, CX3CL1, CX3CR1, CXCL1, CXCL10, CXCL11, CXCL13, CXCL8, CXCL9, CXCR2, CXCR3, CXCR4, CXCR5, CXCR6, CYBB, DGAT2, DMBT1, EBI3, EFNA4, EGFR, EGR2, EGR3, EIF2AK2, ENTPD1, EOMES, FAS, FASLG, FCER1G, FCGR1A, FCGR2B, FCGR3A, FCGR3B, FCRLA, FOXM1, FOXO1, FOXP3, FUT4, FYB1, G6PD, GADD45GIP1, GATA3, GBP1, GNLY, GPR18, GRAP2, GUSB, GZMA, GZMB, GZMH, GZMK, HAVCR2, HERC6, HGF, HIF1A, HMBS, ICAM1, ICOS, ICOSLG, ID2, ID3, IDO1, IDO2, IFI27, IFI35, IFI44L, IFI6, IFIH1, IFIT1, IFIT2, IFIT3, IFITM1, IFITM2, IFNG, IGF1R, IGSF6, IKZF1, IKZF2, IKZF3, IKZF4, IL10, IL10RA, IL12A, IL12B, IL13, IL15, IL17A, IL18, IL1A, IL1B, IL2, IL21, IL22, IL23A, IL2RA, IL2RB, IL2RG, IL3RA, IL6, IL7, IL7R, IRF1, IRF4, IRF9, IRS1, ISG15, ISG20, ITGA1, ITGAE, ITGAL, ITGAM, ITGAX, ITGB1, ITGB2, ITGB7, ITK, JAML, JCHAIN, KIR2DL3, KLF2, KLRB1, KLRD1, KLRF1, KLRG1, KLRK1, KREMEN1, KRT5, KRT7, LAG3, LAMP1, LAMP3, LAPTM5, LCK, LCN2, LILRB1, LILRB2, LMNA, LRG1, LRP1, LST1, LY9, LYZ, M6PR, MAD2L1, MADCAM1, MAGEA1, MAGEA10, MAGEA12, MAGEA3, MAGEA4, MAGEC2, MAPK1, MAPK14, MELK, MIF, MKI67, MLANA, MMP2, MMP9, MPO, MRC1, MS4A1, MTOR, MX1, MYC, NCAM1, NCF1, NCR1, NCR3, NECTIN2, NFATC1, NFKBIA, NKG7, NOTCH3, NRP1, NT5E, NTN3, OAS1, OAS2, OAS3, PCLAF, PDCD1, PDCD1LG2, PGF, PIK3CA, PIK3CD, PMEL, POLR2A, POU2AF1, PRDM1, PRF1, PSMB9, PTEN, PTGS2, PTK7, PTPN11, PTPN6, PTPN7, PTPRC, PTPRCAP, PVR, PYGL, RB1, RIGI, RORC, RPS6, S100A8, S100A9, SAMHD1, SDHA, SELL, SH2D1A, SH2D1B, SIT1, SKAP2, SLAMF7, SLAMF8, SNAI1, SNAI2, SRGN, STAT1, STAT3, STAT4, STAT5A, STAT6, TAGAP, TAP1, TBP, TBX21, TCF7, TDO2, TFRC, TGFB1, TIGIT, TLR3, TLR7, TLR8, TLR9, TNF, TNFAIP8, TNFRSF14, TNFRSF17, TNFRSF18, TNFRSF4, TNFRSF9, TNFSF10, TNFSF13B, TNFSF14, TNFSF18, TNFSF4, TNFSF9, TOP2A, TRIM29, TUBB, TWIST1, TYROBP, VCAM1, VEGFA, VSIR, VTCN1, XAGE1B, ZAP70, ZBTB46, ZEB1

Column: 12967_2025_6965_MOESM3_ESM.xlsx-Sheet7-Unnamed_1
Genes (361): ABCF1, ADORA2A, AIF1, AKT1, ALOX15B, ARG1, AXL, B3GAT1, BATF, BCL2, BCL2L11, BCL6, BRCA1, BRCA2, BST2, BTLA, BUB1, C1QA, C1QB, CA4, CBLB, CCL17, CCL18, CCL2, CCL20, CCL21, CCL22, CCL3, CCL4, CCL5, CCNB2, CCR1, CCR2, CCR4, CCR5, CCR6, CCR7, CD14, CD160, CD163, CD19, CD1C, CD1D, CD2, CD209, CD22, CD226, CD244, CD247, CD27, CD274, CD276, CD28, CD33, CD37, CD38, CD3D, CD3E, CD3G, CD4, CD40, CD40LG, CD44, CD47, CD48, CD52, CD53, CD6, CD63, CD68, CD69, CD70, CD74, CD79A, CD79B, CD80, CD83, CD86, CD8A, CD8B, CDK1, CDKN2A, CDKN3, CEACAM1, CEACAM8, CIITA, CIMAP2, CLEC4C, CMKLR1, CORO1A, CRTAM, CSF1R, CSF2RB, CTAG2, CTLA4, CTSS, CX3CL1, CX3CR1, CXCL1, CXCL10, CXCL11, CXCL13, CXCL8, CXCL9, CXCR2, CXCR3, CXCR4, CXCR5, CXCR6, CYBB, DGAT2, DMBT1, EBI3, EFNA4, EGFR, EGR2, EGR3, EIF2AK2, ENTPD1, EOMES, FAS, FASLG, FCER1G, FCGR1A, FCGR2B, FCGR3A, FCGR3B, FCRLA, FOXM1, FOXO1, FOXP3, FUT4, FYB1, G6PD, GADD45GIP1, GAGE12J, GATA3, GBP1, GNLY, GPR18, GRAP2, GUSB, GZMA, GZMB, GZMH, GZMK, HAVCR2, HERC6, HGF, HIF1A, HMBS, ICAM1, ICOS, ICOSLG, ID2, ID3, IDO1, IDO2, IFI27, IFI35, IFI44L, IFI6, IFIH1, IFIT1, IFIT2, IFIT3, IFITM1, IFITM2, IFNG, IGF1R, IGSF6, IKZF1, IKZF2, IKZF3, IKZF4, IL10, IL10RA, IL12A, IL12B, IL13, IL15, IL18, IL1A, IL1B, IL2, IL22, IL23A, IL2RA, IL2RB, IL2RG, IL3RA, IL6, IL7, IL7R, IRF1, IRF4, IRF9, IRS1, ISG15, ISG20, ITGA1, ITGAE, ITGAL, ITGAM, ITGAX, ITGB1, ITGB2, ITGB7, ITK, JAML, JCHAIN, KIR2DL1, KIR2DL3, KLF2, KLRB1, KLRD1, KLRF1, KLRG1, KLRK1, KREMEN1, KRT5, KRT7, LAG3, LAMP1, LAMP3, LAPTM5, LCK, LCN2, LILRB1, LILRB2, LMNA, LRG1, LRP1, LST1, LY9, LYZ, M6PR, MAD2L1, MADCAM1, MAGEA1, MAGEA10, MAGEA12, MAGEA3, MAGEA4, MAGEC2, MAPK1, MAPK14, MELK, MIF, MKI67, MLANA, MMP2, MMP9, MPO, MRC1, MS4A1, MTOR, MX1, MYC, NCAM1, NCF1, NCR1, NCR3, NECTIN2, NFATC1, NFKBIA, NKG7, NOS2, NOTCH3, NRP1, NT5E, NTN3, OAS1, OAS2, OAS3, PCLAF, PDCD1, PDCD1LG2, PGF, PIK3CA, PIK3CD, PMEL, POLR2A, POU2AF1, PRDM1, PRF1, PSMB9, PTEN, PTGS2, PTK7, PTPN11, PTPN6, PTPN7, PTPRC, PTPRCAP, PVR, PYGL, RB1, RIGI, RORC, RPS6, S100A8, S100A9, SAMHD1, SDHA, SELL, SH2D1A, SH2D1B, SIT1, SKAP2, SLAMF7, SLAMF8, SNAI1, SNAI2, SRGN, SSX2, STAT1, STAT3, STAT4, STAT5A, STAT6, TAGAP, TAP1, TBP, TBX21, TCF7, TDO2, TFRC, TGFB1, TIGIT, TLR3, TLR7, TLR8, TLR9, TNF, TNFAIP8, TNFRSF14, TNFRSF17, TNFRSF18, TNFRSF4, TNFRSF9, TNFSF10, TNFSF13B, TNFSF14, TNFSF18, TNFSF4, TNFSF9, TOP2A, TP63, TRIM29, TUBB, TWIST1, TYROBP, VCAM1, VEGFA, VSIR, VTCN1, XAGE1B, ZAP70, ZBTB46, ZEB1

Column: 12967_2025_6965_MOESM3_ESM.xlsx-Sheet9-Unnamed_1
Genes (365): ABCF1, ADORA2A, AIF1, AKT1, ALOX15B, ARG1, AXL, B3GAT1, BATF, BCL2, BCL2L11, BCL6, BRCA1, BRCA2, BST2, BTLA, BUB1, C1QA, C1QB, CA4, CBLB, CCL17, CCL18, CCL2, CCL20, CCL21, CCL22, CCL3, CCL4, CCL5, CCNB2, CCR1, CCR2, CCR4, CCR5, CCR6, CCR7, CD14, CD160, CD163, CD19, CD1C, CD1D, CD2, CD209, CD22, CD226, CD244, CD247, CD27, CD274, CD276, CD28, CD33, CD37, CD38, CD3D, CD3E, CD3G, CD4, CD40, CD40LG, CD44, CD47, CD48, CD52, CD53, CD6, CD63, CD68, CD69, CD70, CD74, CD79A, CD79B, CD80, CD83, CD86, CD8A, CD8B, CDK1, CDKN2A, CDKN3, CEACAM1, CEACAM8, CIITA, CIMAP2, CLEC4C, CMKLR1, CORO1A, CRTAM, CSF1R, CSF2RB, CTAG1B, CTAG2, CTLA4, CTSS, CX3CL1, CX3CR1, CXCL1, CXCL10, CXCL11, CXCL13, CXCL8, CXCL9, CXCR2, CXCR3, CXCR4, CXCR5, CXCR6, CYBB, DGAT2, DMBT1, EBI3, EFNA4, EGFR, EGR2, EGR3, EIF2AK2, ENTPD1, EOMES, FAS, FASLG, FCER1G, FCGR1A, FCGR2B, FCGR3A, FCGR3B, FCRLA, FOXM1, FOXO1, FOXP3, FUT4, FYB1, G6PD, GADD45GIP1, GAGE12J, GATA3, GBP1, GNLY, GPR18, GRAP2, GUSB, GZMA, GZMB, GZMH, GZMK, HAVCR2, HERC6, HGF, HIF1A, HMBS, ICAM1, ICOS, ICOSLG, ID2, ID3, IDO1, IDO2, IFI27, IFI35, IFI44L, IFI6, IFIH1, IFIT1, IFIT2, IFIT3, IFITM1, IFITM2, IFNB1, IFNG, IGF1R, IGSF6, IKZF1, IKZF2, IKZF3, IKZF4, IL10, IL10RA, IL12A, IL12B, IL13, IL15, IL17A, IL18, IL1A, IL1B, IL2, IL21, IL22, IL23A, IL2RA, IL2RB, IL2RG, IL3RA, IL6, IL7, IL7R, IRF1, IRF4, IRF9, IRS1, ISG15, ISG20, ITGA1, ITGAE, ITGAL, ITGAM, ITGAX, ITGB1, ITGB2, ITGB7, ITK, JAML, JCHAIN, KIR2DL1, KIR2DL3, KLF2, KLRB1, KLRD1, KLRF1, KLRG1, KLRK1, KREMEN1, KRT5, KRT7, LAG3, LAMP1, LAMP3, LAPTM5, LCK, LCN2, LILRB1, LILRB2, LMNA, LRG1, LRP1, LST1, LY9, LYZ, M6PR, MAD2L1, MADCAM1, MAGEA1, MAGEA10, MAGEA12, MAGEA3, MAGEA4, MAGEC2, MAPK1, MAPK14, MELK, MIF, MKI67, MLANA, MMP2, MMP9, MPO, MRC1, MS4A1, MTOR, MX1, MYC, NCAM1, NCF1, NCR1, NCR3, NECTIN2, NFATC1, NFKBIA, NKG7, NOS2, NOTCH3, NRP1, NT5E, NTN3, OAS1, OAS2, OAS3, PCLAF, PDCD1, PDCD1LG2, PGF, PIK3CA, PIK3CD, PMEL, POLR2A, POU2AF1, PRDM1, PRF1, PSMB9, PTEN, PTGS2, PTK7, PTPN11, PTPN6, PTPN7, PTPRC, PTPRCAP, PVR, PYGL, RB1, RIGI, RORC, RPS6, S100A8, S100A9, SAMHD1, SDHA, SELL, SH2D1A, SH2D1B, SIT1, SKAP2, SLAMF7, SLAMF8, SNAI1, SNAI2, SRGN, SSX2, STAT1, STAT3, STAT4, STAT5A, STAT6, TAGAP, TAP1, TBP, TBX21, TCF7, TDO2, TFRC, TGFB1, TIGIT, TLR3, TLR7, TLR8, TLR9, TNF, TNFAIP8, TNFRSF14, TNFRSF17, TNFRSF18, TNFRSF4, TNFRSF9, TNFSF10, TNFSF13B, TNFSF14, TNFSF18, TNFSF4, TNFSF9, TOP2A, TP63, TRIM29, TUBB, TWIST1, TYROBP, VCAM1, VEGFA, VSIR, VTCN1, XAGE1B, ZAP70, ZBTB46, ZEB1

Column: 12967_2025_6965_MOESM3_ESM.xlsx-Sheet10-Unnamed_1
Genes (362): ABCF1, ADORA2A, AIF1, AKT1, ALOX15B, ARG1, AXL, B3GAT1, BATF, BCL2, BCL2L11, BCL6, BRCA1, BRCA2, BST2, BTLA, BUB1, C1QA, C1QB, CA4, CBLB, CCL17, CCL18, CCL2, CCL20, CCL21, CCL22, CCL3, CCL4, CCL5, CCNB2, CCR1, CCR2, CCR4, CCR5, CCR6, CCR7, CD14, CD160, CD163, CD19, CD1C, CD1D, CD2, CD209, CD22, CD226, CD244, CD247, CD27, CD274, CD276, CD28, CD33, CD37, CD38, CD3D, CD3E, CD3G, CD4, CD40, CD40LG, CD44, CD47, CD48, CD52, CD53, CD6, CD63, CD68, CD69, CD70, CD74, CD79A, CD79B, CD80, CD83, CD86, CD8A, CD8B, CDK1, CDKN2A, CDKN3, CEACAM1, CEACAM8, CIITA, CIMAP2, CLEC4C, CMKLR1, CORO1A, CRTAM, CSF1R, CSF2RB, CTAG2, CTLA4, CTSS, CX3CL1, CX3CR1, CXCL1, CXCL10, CXCL11, CXCL13, CXCL8, CXCL9, CXCR2, CXCR3, CXCR4, CXCR5, CXCR6, CYBB, DGAT2, DMBT1, EBI3, EFNA4, EGFR, EGR2, EGR3, EIF2AK2, ENTPD1, EOMES, FAS, FASLG, FCER1G, FCGR1A, FCGR2B, FCGR3A, FCGR3B, FCRLA, FOXM1, FOXO1, FOXP3, FUT4, FYB1, G6PD, GADD45GIP1, GATA3, GBP1, GNLY, GPR18, GRAP2, GUSB, GZMA, GZMB, GZMH, GZMK, HAVCR2, HERC6, HGF, HIF1A, HMBS, ICAM1, ICOS, ICOSLG, ID2, ID3, IDO1, IDO2, IFI27, IFI35, IFI44L, IFI6, IFIH1, IFIT1, IFIT2, IFIT3, IFITM1, IFITM2, IFNB1, IFNG, IGF1R, IGSF6, IKZF1, IKZF2, IKZF3, IKZF4, IL10, IL10RA, IL12A, IL12B, IL13, IL15, IL18, IL1A, IL1B, IL2, IL21, IL22, IL23A, IL2RA, IL2RB, IL2RG, IL3RA, IL4, IL6, IL7, IL7R, IRF1, IRF4, IRF9, IRS1, ISG15, ISG20, ITGA1, ITGAE, ITGAL, ITGAM, ITGAX, ITGB1, ITGB2, ITGB7, ITK, JAML, JCHAIN, KIR2DL1, KIR2DL3, KLF2, KLRB1, KLRD1, KLRF1, KLRG1, KLRK1, KREMEN1, KRT5, KRT7, LAG3, LAMP1, LAMP3, LAPTM5, LCK, LCN2, LILRB1, LILRB2, LMNA, LRG1, LRP1, LST1, LY9, LYZ, M6PR, MAD2L1, MADCAM1, MAGEA1, MAGEA10, MAGEA12, MAGEA3, MAGEA4, MAPK1, MAPK14, MELK, MIF, MKI67, MLANA, MMP2, MMP9, MPO, MRC1, MS4A1, MTOR, MX1, MYC, NCAM1, NCF1, NCR1, NCR3, NECTIN2, NFATC1, NFKBIA, NKG7, NOS2, NOTCH3, NRP1, NT5E, NTN3, OAS1, OAS2, OAS3, PCLAF, PDCD1, PDCD1LG2, PGF, PIK3CA, PIK3CD, PMEL, POLR2A, POU2AF1, PRDM1, PRF1, PSMB9, PTEN, PTGS2, PTK7, PTPN11, PTPN6, PTPN7, PTPRC, PTPRCAP, PVR, PYGL, RB1, RIGI, RORC, RPS6, S100A8, S100A9, SAMHD1, SDHA, SELL, SH2D1A, SH2D1B, SIT1, SKAP2, SLAMF7, SLAMF8, SNAI1, SNAI2, SRGN, SSX2, STAT1, STAT3, STAT4, STAT5A, STAT6, TAGAP, TAP1, TBP, TBX21, TCF7, TDO2, TFRC, TGFB1, TIGIT, TLR3, TLR7, TLR8, TLR9, TNF, TNFAIP8, TNFRSF14, TNFRSF17, TNFRSF18, TNFRSF4, TNFRSF9, TNFSF10, TNFSF13B, TNFSF14, TNFSF18, TNFSF4, TNFSF9, TOP2A, TP63, TRIM29, TUBB, TWIST1, TYROBP, VCAM1, VEGFA, VSIR, VTCN1, XAGE1B, ZAP70, ZBTB46, ZEB1

Column: 12967_2025_6965_MOESM5_ESM.docx-3-Table_S4_Statistical_difference_between_subgroup_patients_stratified_by_post-surgical_molecular_features_in_the_log-rank_test
Genes (9): CCL13, CEACAM6, HMGA2, IGSF9, LILRA6, MAL2, RIMS2, SIX4, TM4SF19
